Paper: PMC7555357
Gene lists read by software from the paper's tables and supplementary files (Rummagene). Names were converted to human gene symbols, whatever the organism studied; row order is not kept.

Column: JCB_202006151_TableS1.docx-0-KAT
Caption: and a number of other proteins might possess KAT activity (Narita et al., 2019; **Table S1**)  shows evidence for a cytoplasmic KAT population  Click here for additional data file
Genes (18): CLOCK CREBBP EP300 ESCO1 ESCO2 GTF3C4 KAT14 KAT2A KAT2B KAT5 KAT6A KAT6B KAT7 KAT8 NAA60 NCOA1 NCOA2 NCOA3

Column: JCB_202006151_TableS2.docx-0-Enzymatic_activities
Caption: human KDACs fall into two broad groups: the NAD+-dependent sirtuins and the zinc-dependent KDACs (**Table S2**)  shows evidence for a cytoplasmic KDAC population  Click here for additional data file
Genes (7): SIRT1 SIRT2 SIRT3 SIRT4 SIRT5 SIRT6 SIRT7
